Paper: PMC11617565
Source: Rummagene, which extracts columns of genes from supplementary tables. Genes are given as human symbols even where the study used another organism, and not in the table's order.

Column: Table4.xlsx-Sheet1-Unnamed_2
Genes (52): DHX15, TRH, MOCS1, GPR26, TSPAN13, PRKAG2, CCDC54, GRIP1, VAX2, COL5A1, CADM1, MUC6, PDE5A, GNAI1, GRIN3A, NOS1, MICAL2, CSMD1, RYBP, FOXN3, PAX2, ATG4C, C18orf21, PCDH17, DCDC2C, DSCAM, ZNF775, SSX2IP, G2E3, DOCK4, ZDHHC7, REEP3, PDE4D, ZBTB7C, SLC10A7, SPAG17, LRRTM4, NLGN1, RNF144B, MOBP, VAV3, HIBCH, TENT5A, SAMD5, PTPRD, ITPRID2, MLXIPL, CYP2C9, LYAR, ADCYAP1, VPS13A, COPS8
